Gene lists read by software from the paper's tables and supplementary files (Rummagene). Names were converted to human gene symbols, whatever the organism studied; row order is not kept.

Genes (14): CCNL1 IGF1 LEP RPE65 ADCY5 HSD11B1 LEPROTL1 LEPR IGFBP1 HSD11B2 CRH IGF1R FKBP5 NFKBIZ
Column: 12884_2015_627_MOESM1_ESM.docx-3-Gene_Name

Genes (5): RPE65 NFKBIZ FKBP5 LEPR LEPROTL1
Column: 12884_2015_627_MOESM1_ESM.docx-4-Gene_Name

Paper: PMC4548904
